Source: Rummagene, which extracts columns of genes from supplementary tables. Genes are given as human symbols even where the study used another organism, and not in the table's order.

Genes (43): A2M, ADGRL4, ARNT2, CCDC148, CCIN, CCL2, CCN2, CFAP58, CHI3L1, CNN1, COL22A1, CRYAB, DUSP1, EPYC, FOXS1, GAGE12J, GJC2, IGFBP4, IL24, ITGA11, KLHL26, KRT75, MMP13, MMP3, MYOZ2, NPPB, ONECUT3, P4HA1, PAGE1, PAGE5, PDGFB, PFKFB4, PTPN7, RAC2, RASGRF1, SMOC1, STC1, SYP, TIE1, TNFAIP6, TNFSF15, TNNC1, XAGE2
Column: 41598_2019_42393_MOESM3_ESM.xlsx-CTL_vs_E6starI-Gene_id; 41598_2019_42393_MOESM3_ESM.xlsx-CTL_vs_E6starI-Gene_name
Caption: 4B, of which 45 were up-regulated and 8 were down-regulated (Fig. 4C and Table **S2**)  Supplementary Table 1

Genes (365): A2M, ABCA13, ACAP2, ADAM9, ADAMTS3, ADGRL4, ADM2, AKAP11, ALG10B, ANKIB1, ANKRD50, APPL1, AQP1, ARHGAP29, ARHGAP31, ARL5A, ARL5B, ATAD2, ATF4, ATP5ME, ATP5PD, ATRX, B3GAT3, B3GNT2, B3GNT5, BACH1, BLVRB, BMPR2, BNC2, BRCA2, BRIP1, BST2, BTG2, C14orf39, C19orf33, C1QL1, C3orf70, CAAP1, CACNA2D1, CCDC85B, CCL2, CCNT2, CD2AP, CD70, CDK15, CDK6, CEBPB, CEBPD, CEP135, CFH, CHAC1, CHML, CLDN1, CLIC2, CLIC4, CLMP, CNTN1, CSF2, CSGALNACT1, CST5, CUEDC2, CXCL8, CYP24A1, DAD1, DCHS1, DCHS2, DDIT4, DGCR6L, DGKH, DICER1, DIXDC1, DNAJB14, DNAJB4, DNPH1, DOC2B, DRAM1, DRD1, DSC2, DSG2, EBI3, EDIL3, EFR3A, ENPP4, EPB41L4B, EPCAM, ETFB, FAM111B, FAR1, FAT4, FBN2, FDXR, FEM1C, FGF21, FIGN, FNDC3A, FOLR1, FOXN2, FREM2, FRRS1, FUT1, FUT9, FZD3, GALC, GALNT1, GALNT7, GCC2, GDF15, GHDC, GJA1, GLS, GMCL1, GNB4, GPC4, GPD2, GPR180, GPX1, GRID2, GSTO1, GTF2A1, H1-2, H2AJ, HERC1, HMGCS1, HPS6, HSPA13, HUNK, IER3, IFI6, IGFBP4, IGFBP5, IL1A, IL7R, ILDR2, IMPA1, INHBA, IPMK, ISG15, ITGB8, KCND3, KIF5B, KISS1, KLF11, KLHL14, KRT17, KRT33B, KRT34, KRT75, KRT81, LAMA4, LATS1, LBR, LCP1, LEMD3, LIN7C, LMAN1, LPL, LRRC15, LRRC58, LRRN4, LTBP1, LTN1, LZTS2, MAGEA3, MAN1A1, MANEA, MAP1B, MAP3K2, MARCHF7, MATN3, MBOAT1, MCRIP1, MED13, MED13L, MEX3C, MFAP5, MGAM2, MIF, MMP7, MOB3B, MRPL41, MTURN, MXD4, MYC, MYCN, MYL2, NCKAP1, NCOA2, NDN, NECTIN4, NOP53, NOSIP, NOTCH2, NSMCE1, NUAK1, NUP153, NUP210, NXPH2, NXT2, OLFML3, OPRD1, OSBPL8, PABPC4L, PAGE1, PAPPA2, PCSK1N, PEAK1, PEG3, PELI1, PEX39, PFKFB4, PGAM1, PHGDH, PHIP, PHLDA3, PIM3, PKIB, PKN2, PLAC8, PLEKHF2, PLEKHG4B, POGLUT3, POLR2A, POTEC, POTEF, POTEI, PPP1R15A, PRDX5, PRKAA1, PRKDC, PRRG4, PRTFDC1, PSD3, PTAR1, PTX3, QKI, QSER1, RAB39B, RAB8B, RASA2, RASEF, RASSF9, RB1, RBL1, REEP2, RFX7, RGS16, RIMS2, RNF11, RNF138, ROR1, RPL13A, RPL18A, RPL19, RPL22L1, RPL23, RPL27, RPL29, RPL3, RPL35A, RPL37, RPL37A, RPL38, RPL39, RPL9, RPS11, RPS12, RPS14, RPS16, RPS19, RPS19BP1, RPS20, RPS21, RPS27, RPS27A, RPS28, RPS29, RPS5, RPS9, RSAD1, RTKN2, S100A6, SCN4A, SDC4, SEC23A, SEMA3C, SERAC1, SERPINE1, SESN2, SGMS2, SGPP1, SHISA2, SKIL, SKP2, SLC12A7, SLC16A7, SLC25A6, SLITRK6, SMC5, SMCHD1, SMG1, SMOC1, SOX5, SOX9, SP3, STRN, SUSD5, SYCP2, TAB3, TAF2, TAF9B, TBC1D23, TCEAL5, TET1, THEM6, TMEM101, TMEM160, TMEM65, TMTC3, TMX3, TNFAIP6, TNFRSF11B, TNNC1, TOMM7, TOPBP1, TREM2, TRIB3, TRIM33, TRIM58, TRIM8, TRPA1, TRPV3, TWSG1, TXNIP, UBALD2, UBTD1, UFL1, UGT8, UHMK1, UQCRQ, USP37, USP53, UTP20, UTRN, VPS4B, WASHC4, WDFY1, WDFY3, WNT9A, XPO4, XRCC2, ZBTB41, ZBTB6, ZC3H12A, ZDBF2, ZDHHC2, ZDHHC21, ZFHX4, ZKSCAN8, ZNF100, ZNF148, ZNF280C, ZNF292, ZNF367, ZXDA, ZXDB
Column: 41598_2019_42393_MOESM2_ESM.xlsx-CTL_vs_E6All-Gene_id
Caption: 4B, of which 264 were upregulated and 155 were down-regulated (Fig. 4C and Table **S1**)  Supplementary Table 1

Genes (366): A2M, ABCA13, ACAP2, ADAM9, ADAMTS3, ADGRL4, ADM2, AKAP11, ALG10B, ANKIB1, ANKRD50, APPL1, AQP1, ARHGAP29, ARHGAP31, ARL5A, ARL5B, ATAD2, ATF4, ATP5ME, ATP5PD, ATRX, B3GAT3, B3GNT2, B3GNT5, BACH1, BLVRB, BMPR2, BNC2, BRCA2, BRIP1, BST2, BTG2, C14orf39, C19orf33, C1QL1, C3orf70, CAAP1, CACNA2D1, CCDC85B, CCL2, CCNT2, CD2AP, CD70, CDK15, CDK6, CEBPB, CEBPD, CEP135, CFH, CHAC1, CHML, CLDN1, CLIC2, CLIC4, CLMP, CNTN1, CSF2, CSGALNACT1, CST5, CUEDC2, CXCL8, CYP24A1, DAD1, DCHS1, DCHS2, DDIT4, DGCR6L, DGKH, DICER1, DIXDC1, DNAJB14, DNAJB4, DNPH1, DOC2B, DRAM1, DRD1, DSC2, DSG2, EBI3, EDIL3, EFR3A, ENPP4, EPB41L4B, EPCAM, ETFB, FAM111B, FAR1, FAT4, FBN2, FDXR, FEM1C, FGF21, FIGN, FNDC3A, FOLR1, FOXN2, FREM2, FRRS1, FUT1, FUT9, FZD3, GALC, GALNT1, GALNT7, GCC2, GDF15, GHDC, GJA1, GLS, GMCL1, GNB4, GPC4, GPD2, GPR180, GPX1, GRID2, GSTO1, GTF2A1, H1-2, H2AJ, HERC1, HMGCS1, HPS6, HSPA13, HUNK, IER3, IFI6, IGFBP4, IGFBP5, IL1A, IL7R, ILDR2, IMPA1, INHBA, IPMK, ISG15, ITGB8, KCND3, KIF5B, KISS1, KLF11, KLHL14, KLHL23, KRT17, KRT33B, KRT34, KRT75, KRT81, LAMA4, LATS1, LBR, LCP1, LEMD3, LIN7C, LMAN1, LPL, LRRC15, LRRC58, LRRN4, LTBP1, LTN1, LZTS2, MAGEA3, MAN1A1, MANEA, MAP1B, MAP3K2, MARCHF7, MATN3, MBOAT1, MCRIP1, MED13, MED13L, MEX3C, MFAP5, MGAM2, MIF, MMP7, MOB3B, MRPL41, MTURN, MXD4, MYC, MYCN, MYL2, NCKAP1, NCOA2, NDN, NECTIN4, NOP53, NOSIP, NOTCH2, NSMCE1, NUAK1, NUP153, NUP210, NXPH2, NXT2, OLFML3, OPRD1, OSBPL8, PABPC4L, PAGE1, PAPPA2, PCSK1N, PEAK1, PEG3, PELI1, PEX39, PFKFB4, PGAM1, PHGDH, PHIP, PHLDA3, PIM3, PKIB, PKN2, PLAC8, PLEKHF2, PLEKHG4B, POGLUT3, POLR2A, POTEC, POTEF, POTEI, PPP1R15A, PRDX5, PRKAA1, PRKDC, PRRG4, PRTFDC1, PSD3, PTAR1, PTX3, QKI, QSER1, RAB39B, RAB8B, RASA2, RASEF, RASSF9, RB1, RBL1, REEP2, RFX7, RGS16, RIMS2, RNF11, RNF138, ROR1, RPL13A, RPL18A, RPL19, RPL22L1, RPL23, RPL27, RPL29, RPL3, RPL35A, RPL37, RPL37A, RPL38, RPL39, RPL9, RPS11, RPS12, RPS14, RPS16, RPS19, RPS19BP1, RPS20, RPS21, RPS27, RPS27A, RPS28, RPS29, RPS5, RPS9, RSAD1, RTKN2, S100A6, SCN4A, SDC4, SEC23A, SEMA3C, SERAC1, SERPINE1, SESN2, SGMS2, SGPP1, SHISA2, SKIL, SKP2, SLC12A7, SLC16A7, SLC25A6, SLITRK6, SMC5, SMCHD1, SMG1, SMOC1, SOX5, SOX9, SP3, STRN, SUSD5, SYCP2, TAB3, TAF2, TAF9B, TBC1D23, TCEAL5, TET1, THEM6, TMEM101, TMEM160, TMEM65, TMTC3, TMX3, TNFAIP6, TNFRSF11B, TNNC1, TOMM7, TOPBP1, TREM2, TRIB3, TRIM33, TRIM58, TRIM8, TRPA1, TRPV3, TWSG1, TXNIP, UBALD2, UBTD1, UFL1, UGT8, UHMK1, UQCRQ, USP37, USP53, UTP20, UTRN, VPS4B, WASHC4, WDFY1, WDFY3, WNT9A, XPO4, XRCC2, ZBTB41, ZBTB6, ZC3H12A, ZDBF2, ZDHHC2, ZDHHC21, ZFHX4, ZKSCAN8, ZNF100, ZNF148, ZNF280C, ZNF292, ZNF367, ZXDA, ZXDB
Column: 41598_2019_42393_MOESM2_ESM.xlsx-CTL_vs_E6All-Gene_name
Caption: 4B, of which 264 were upregulated and 155 were down-regulated (Fig. 4C and Table **S1**)  Supplementary Table 1

Genes (26): A2M, ADGRL4, ARNT2, CCL2, CCN2, CFAP58, CNN1, CRYAB, DICER1, IGFBP4, KRT75, MMP13, MMP3, NUP210, P4HA1, PAGE1, PDGFB, PFKFB4, RAC2, RPLP0, SMOC1, STC1, SYCP2, SYP, TNFAIP6, TNNC1
Column: 41598_2019_42393_MOESM4_ESM.xlsx-Feuil1-Name; 41598_2019_42393_MOESM4_ESM.xlsx-Feuil1-Gene_id
Caption: mRNA copies respectively in W12 clones. Primer sequences used are listed in Supplementary Table **3**  Supplementary Table 3

Genes (9): ADGRL4, CCL2, CFAP58, KRT75, PAGE1, PDGFB, RAC2, SMOC1, TNFAIP6
Column: 41598_2019_42393_MOESM4_ESM.xlsx-Feuil1-Also_known_as
Caption: mRNA copies respectively in W12 clones. Primer sequences used are listed in Supplementary Table **3**  Supplementary Table 3

Paper: PMC6459911
